Paper: PMC6309993
Source: Rummagene, which extracts columns of genes from supplementary tables. Genes are given as human symbols even where the study used another organism, and not in the table's order.

Column: v1.xml-Table_1-Gene
Genes (21): VCL TTN MYBPC3 ANKRD1 RYR2 TPM1 CSRP3 CASQ2 MYH7 MYH6 TNNT2 TNNI3 PLN TCAP TNNC1 MYOZ2 MYL3 CALR3 ACTN2 MYL2 ACTC1

Column: v1.xml-Table_2-Gene
Genes (11): LAMP2 DTNA PRKAG2 RAF1 GAA PTPN11 SOS1 FXN GLA AGL KRAS
